Paper: PMC7359103
Source: Rummagene, which extracts columns of genes from supplementary tables. Genes are given as human symbols even where the study used another organism, and not in the table's order.

Column: thnov10p7492s2.xls-Sheet1-Supplementary_Data_1_The_Ossification_related_miRNA_mRNA_negative_correlation_network_data_in_OPLL_GSE69787; thnov10p7492s2.xls-Sheet1-Unnamed_22
Caption: Supplementary data 1  Click here for additional data file
Genes (56): ACAN, ALX3, AXIN2, BCL2, CHI3L1, CMKLR1, COL1A1, COL1A2, COL3A1, COL5A2, CREB3L2, CSF1R, CSGALNACT1, DLX1, DLX6, ETS2, FAM20C, FBN1, GDF5, GLI2, HAND2, HOXA11, HOXA3, HOXA5, HOXA7, HOXB3, HOXB6, HOXB7, HOXB8, HOXC10, HOXC11, HOXC4, HOXD10, KIAA1217, NOG, NPR3, PBX1, PDK4, PRELP, PTK2B, ROR2, RPS6KA3, RUNX2, S1PR1, SMAD3, SMURF1, SOX6, SRC, SUFU, SULF2, TBX15, TBX3, TGFB2, TLL1, TP63, WNT5A
